Paper: PMC12139121
Source: Rummagene, which extracts columns of genes from supplementary tables. Genes are given as human symbols even where the study used another organism, and not in the table's order.

Column: 12883_2025_4262_MOESM1_ESM.docx-0-Gene
Genes (24): LRRIQ4, MAML2, MDM4, ANXA1, LRRC34, MYNN, VTI1A, SEMA4G, ARRDC3, ANXA2, HEATR3, AKT3, NDRG1, GSDMC, TREM1, PPARD, STK38L, ANXA6, HPSE2, LRIG1, NID2, GOLGA3, OR51E1, ANXA5

Column: 12883_2025_4262_MOESM1_ESM.docx-2-gene
Genes (9): PPARD, MYNN, GOLGA3, LRRIQ4, ARRDC3, NDRG1, LRRC34, VTI1A, ANXA5
